Gene lists read by software from the paper's tables and supplementary files (Rummagene). Names were converted to human gene symbols, whatever the organism studied; row order is not kept.

Genes (259): CLEC2D, IFI30, LAP3, DDX17, GBP1, SOCS1, FGD2, ERAP2, CXCR4, GBP4, CTSZ, GADD45B, PDE4B, CCR6, PLSCR1, GNG5, H2AC6, MT-ND6, OAS2, P2RY10, FAM3C, DRAP1, LBH, MED28, XAF1, OAS3, PSMA2, MT2A, FAM107B, RSAD2, ZNF296, IFI44, LYSMD2, INPP1, SMC6, RABGAP1L, ARPC5, SP100, MKNK2, HNRNPDL, HERC6, ELF1, IRF2, PARP9, XRN1, EIF1, PRDX3, NT5C3A, TIPE2, IRF9, TNFSF10, SAMD9, PHF11, ARF6, STAT2, C14orf119, ASXL1, TMEM140, DDIT4, H1-3, TRAF3IP3, MYL12A, UBE2L6, PMAIP1, IFI44L, TSC22D3, DAPP1, DCK, RPS4Y1, TRIM69, TRIM38, H4C3, SLC2A3, OAS1, SELL, TNFAIP8, TGFB1, IFIT3, AIM2, ZBP1, HNRNPF, GPR18, MNDA, GPR183, SAMD9L, HSP90AA1, ZFP36L2, PLAC8, IFITM2, TRIM56, CD180, MT-ATP6, SNX2, PSMB8, JUNB, CIRBP, TAP1, CHI3L2, MRPL51, TRIM22, IFI16, RELB, REL, CHURC1, ZNFX1, TRANK1, DUSP2, CARD16, VAMP2, SIT1, ITM2B, TUFM, SCIMP, CXXC5, DDX60L, IFI35, HSPH1, ID3, EIF2AK2, YWHAE, NMI, LGALS9, DNAJA1, RIGI, NUB1, GNAS, NME4, TMEM60, PNPLA2, IFIH1, HERC5, PARP14, PSMA4, ITGA4, IRF1, PPP1R15A, NOP10, GAPT, EIF5A, RNF213, LY6E, FOS, KLF6, RTP4, RHOB, ZFP36, JUND, MT-ATP8, CD72, PSME2, ISG20, PNRC2, FOSB, ST6GAL1, PALM2AKAP2, TAGAP, S100A11, H1-4, BST2, IFIT2, CD83, APOL6, HSBP1, TCL1A, SUB1, HLA-DRB5, RGS2, OASL, MAT2B, MRPS18C, SLFN5, STAT1, PPM1K, RPS26, IFIT1, ADAR, RPL3, MFAP1, SMCHD1, CRYBG1, CORO7, COTL1, VEGFB, PTP4A2, SRSF5, COX5A, MCL1, DYNLT1, TENT5C, RPL22L1, CCR7, PSMB9, IRF7, RPL8, CD164, FCHSD2, CD69, CCND3, GNAI2, CSTB, NAGK, HSPA1B, BTN3A2, CD81, KIAA0040, IFITM1, RTCB, TRAFD1, SNRPG, CASP1, CD24, IFIT5, NR4A2, IFI6, DUSP1, TRIM5, ISG15, DYNLL1, CHPT1, CHMP5, MT-CO1, BTLA, CMPK2, ARHGAP24, UBC, HSPA8, MT-ND5, IFITM3, TMEM123, ABRACL, SP140, NFKBIA, USP18, YPEL3, TENT5A, GIMAP7, BIRC3, RPS10-NUDT3, SNX6, PARP15, BTG1, SSBP4, S1PR1, TXNIP, DDX5, ODC1, EPSTI1, JUN, BTG2, TNFRSF13C, MX2, TMEM154, RBM3, MX1, HNRNPA0, LYN, TANK, DDX60, DTX3L
Column: CTM2-15-e70552-s001.xlsx-B_c02_AIM2-Unnamed_0

Genes (273): IRF4, RPS4Y1, IFI6, RHOH, RPL30, HLA-DRA, VIM, CDV3, COTL1, CLPTM1L, PSMB9, KMT2A, DAZAP2, DDX3Y, TAF10, SPCS2, SEPTIN9, LAPTM5, DOK2, SLC2A3, CD81, MAP2K2, RPS23, IRF9, RBL2, NT5DC2, MX2, RNPEPL1, SIK3, BIK, ABLIM1, GNLY, DYNLL1, RALY, UBE2L6, PSMB8, PPP1R14B, ZFP36, TLE5, AP3D1, IFI16, PSME2, STAT1, ZFP36L1, BTG2, TGFB1, PTEN, CD3G, KDELR2, HERPUD1, CD2, CCR9, TTC17, LYN, KLF6, KLRK1, MT-ATP8, MRPS14, VSIR, HMGB2, PNISR, HLA-DQA1, H1-10, MT-ND3, MT-CO1, RASAL3, RPL22L1, GZMM, PTPRC, EPSTI1, RSAD2, ARL4C, ABHD17A, MX1, P2RX5, CRIP1, ATP5MK, STAT2, ESYT2, CKAP4, KLHL14, LBR, GIMAP1, TUBA1B, ITM2A, MAPKAPK2, DUSP1, HNRNPDL, MT-CO2, HNRNPA0, ISG15, XAF1, KLF2, MT-ND2, FYB1, NT5C3A, IRF7, TXNIP, IFI27, FGD3, LEF1, CORO7, RPL32, SF1, JUND, S100A6, PSMA2, KIAA0040, IFIT3, JCHAIN, CBX4, ISG20, TAP1, CASP3, REL, CAMK4, CEBPD, LAP3, MZT2B, TSC22D3, SRSF5, EVL, GRK6, ETS1, CLEC2D, MXD4, ITGB2, ENTPD1, PALM2AKAP2, HLA-DRB5, SGK1, ERH, UBC, PNRC1, MT-ND4L, MBNL1, CD3D, PSMD12, APBB1IP, ITGA4, NOP53, NOP10, ARHGAP4, RPS12, RPL3, HLA-DPB1, KCNMA1, CCL5, SARAF, OAS1, CD69, MT-CYB, TRIM28, PPDPF, BTG1, PARP14, LAT, FDX1, TCF7, NKG7, FOS, CD247, DRAP1, CD38, IFIT1, ARGLU1, POMP, RGS2, FOSB, RPL41, SLC2A4RG, YPEL3, RPS27, MAN1A1, DENND2D, TXNDC5, RPL13, PLAAT2, MT-ND4, SRM, TENT5C, HERC5, GNAS, PABPN1, RPS26, B2M, HEXD, PARP9, RPL11, HLA-B, CD7, S1PR4, FOXP1, MAZ, RELB, IL32, FCHSD2, PDE7A, LY6E, KLF3, ETV6, PPP1R15A, ALYREF, GNB1, FAM107B, JUNB, TRIM22, GLRX, SSR4, IFITM3, CNBP, SLAMF1, IRAK1, ZFP36L2, COX5A, IFI35, IFITM1, UBALD2, SAMD9L, HLA-A, HSPA8, RBM38, GNG2, GZMB, CD3E, GLCCI1, IRF1, TMEM238, SRRM2, PLSCR1, MT-ND1, IFI44L, IFI30, PIM2, CITED2, MT-CO3, ARHGEF1, ATM, LTB, WARS1, EFHD2, TNFAIP3, BST2, DNM2, CST7, OASL, IL7R, GIMAP4, SERP1, NFKBIA, ANXA1, ARID1B, PTP4A2, H4C3, SUN2, HLA-DRB1, JUN, CTSW, LCP2, SPOCK2, TUBA1A, FLNA, MANEA, SRSF9, SSR3, LCK, GNG5, TNFSF10, DDX5, RPS27A, C12orf57, GNAI2, ITGB1
Column: CTM2-15-e70552-s001.xlsx-B_c03_MZB1-Unnamed_0

Paper: PMC12699144 (part 5 of 5)
